Paper: PMC12427689
Source: Rummagene, which extracts columns of genes from supplementary tables. Genes are given as human symbols even where the study used another organism, and not in the table's order.

Column: cancers-17-02888.nxml-Table_1-Gene
Genes (9): CXCR2, CXCR1, PPBP, CXCL2, CXCL5, CXCL1, CXCL3, CXCL6, CXCL8

Column: cancers-17-02888.nxml-Table_2-Gene
Genes (5): CXCL11, PF4, CXCL9, CXCL10, CXCR3
